Paper: PMC11876490
Gene lists read by software from the paper's tables and supplementary files (Rummagene). Names were converted to human gene symbols, whatever the organism studied; row order is not kept.

Column: HEL-30-e70022.nxml-TABLE_1-Genes
Genes (52): CHLSN, POTEJ, PSPC1, FBXL18, TRAPPC5, CSTF2, CUL2, TPMT, MOB4, PLA2G2A, COPZ1, PSMG1, MACF1, MAP1S, INF2, NAPG, IPO4, PFAS, EIF5, VTI1B, ESRP1, SRSF9, TJP1, EEF1E1, HINT3, LTA4H, SPR, TARDBP, FAM120A, NCBP2, GGPS1, SNX27, HDAC1, UBE3A, RNF43, APLP2, LRRC59, COPS6, CUL3, PAPSS1, PYGM, DYNC1I2, RAB5B, LIMS1, PEAK1, TRNT1, RAB22A, APOC3, C2orf72, COPS4, RAN, PLEKHF2

Column: HEL-30-e70022.nxml-TABLE_2-Genes
Genes (34): DNPH1, GALNT2, GAPDH, PLA2G2A, TBC1D10B, LUC7L2, SERINC3, THRAP3, PSMB10, AGA, LYZ, SLCO4A1, APLP2, C2orf72, AHSA1, XPNPEP1, MUC13, PRKCSH, SUPV3L1, ATP6V0A1, PEX5, RNF43, PROCR, CHLSN, NTN1, IPO7, HINT1, ATP9A, TSPAN13, KRT5, MARCKSL1, RBX1, LHFPL2, SLC35B2

Column: HEL-30-e70022-s004.pdf-0-Genes
Genes (24): INF2, SRSF9, NAPG, PLEKHF2, SNX27, TPMT, UBE3A, LRRC59, TRAPPC5, VTI1B, DYNC1I2, TRNT1, CSTF2, COPZ1, IPO4, PSMG1, COPS6, MACF1, FAM120A, NCBP2, GGPS1, SPR, APOC3, CUL2

Column: HEL-30-e70022-s004.pdf-1-Genes
Genes (24): TJP1, PFAS, RAB5B, PAPSS1, FBXL18, RAN, MAP1S, HDAC1, EEF1E1, RAB22A, IARS1, HINT3, LIMS1, CUL3, PSPC1, COPS4, TARDBP, LTA4H, ESRP1, EIF5, PYGM, PEAK1, POTEJ, MOB4

Column: HEL-30-e70022-s004.pdf-2-Genes
Genes (21): GARS1, PPP2R1A, ARL8B, S100A16, GNA13, TUBB4B, TUBB2A, TUBB3, VPS35, EIF4A3, EEF1G, TUBB, UBA3, ACTA1, PPA2, DNM1L, H3-7, MAT2A, GFPT1, NQO1, PPP2R2A

Column: HEL-30-e70022-s004.pdf-3-Genes
Genes (24): SH3GL1, DLG1, YIPF6, DDX39B, PAFAH1B1, CTSD, AP3B1, RAB10, SND1, TM9SF3, RTCB, TEP1, PPP1CA, PCDH1, RCC2, ATP6V0D1, RNH1, TLN1, NARS1, QARS1, USP9X, PDCD10, ARF5, S100A14

Column: HEL-30-e70022-s004.pdf-4-Genes
Genes (11): PLA2G2A, PGRMC1, RABAC1, C2orf72, RNF43, IGF2R, BST2, CHLSN, GALNT2, SLC35B2, APLP2
